Paper: PMC13631283
Source: Rummagene, which extracts columns of genes from supplementary tables. Genes are given as human symbols even where the study used another organism, and not in the table's order.

Column: v1.xml-Table_2-PBS-soluble_tau_interactome
Genes (9): BAIAP2, CYCS, PSMB7, RAB35, SH3BGRL, SLC1A2, SOD1, STX1B, UBE4B

Column: v1.xml-Table_2-Unnamed_4
Genes (9): DSP, EEF1A2, ERCC6, HSP90AB1, IVL, MAGT1, PSMB7, S100A11, S100A9

Column: 44318_2026_897_MOESM6_ESM.xlsx-WCL-PBS_DLB-Gene_names
Genes (8): APOE, BAIAP2, GAS7, MAPT, NEFL, PSMB7, STXBP1, YKT6

Column: 44318_2026_897_MOESM6_ESM.xlsx-WCL-PBS_PSP-Gene_names
Genes (28): ACYP2, AKR1B1, ALDH5A1, AQP4, CAP1, CS, CST3, DDAH1, GDI1, GPD1L, GSTP1, HSPA4, IMPA1, LDHA, LDHB, MDH1, NCAM1, NME1, PARK7, PCSK1N, PKM, PRDX2, SH3BGRL, SOD1, STX1A, TF, TMSB10, TMSB4X

Column: 44318_2026_897_MOESM6_ESM.xlsx-WCL-SK_AD-Gene_names
Genes (6): CKB, GPI, H4C1, S100A11, UCHL1, YWHAG

Column: 44318_2026_897_MOESM6_ESM.xlsx-WCL-SK_DLB-Gene_names
Genes (9): EPN1, FABP5, H1-0, H4C1, HSPA8, PARK7, QDPR, S100A11, TMSB10

Column: 44318_2026_897_MOESM6_ESM.xlsx-WCL-SK_PSP-Gene_names
Genes (49): ALDH4A1, ANK2, AP2M1, APOA1, BAIAP2, CHMP5, CKB, CLU, CNTN1, CRMP1, CSRP1, CYFIP2, DCTN2, EHD3, ENO1, FH, GFAP, GNAO1, GOT2, GSTM2, HBA1, HBB, HBD, HSP90AB1, KBTBD11, KTN1, MAPK3, MAPT, ORM1, PARK7, PCBP1, PCSK1N, PGAM1, PGM2L1, PLCB1, PLP1, PPM1H, PSMB7, PTGDS, RAB3A, RAB6A, RAP1GDS1, RPL23A, SSBP1, TF, TMOD2, TPM3, TPPP, TUBB4B

Column: 44318_2026_897_MOESM7_ESM.xlsx-SK-Gene_name
Genes (14): APOE, CYCS, DSP, EEF1A2, MAGT1, MAPT, PSMB7, RAB35, S100A11, SH3BGRL, SLC1A2, SOD1, STX1B, UBE4B
